Paper: PMC5519458
Gene lists read by software from the paper's tables and supplementary files (Rummagene). Names were converted to human gene symbols, whatever the organism studied; row order is not kept.

Column: v1.xml-Table_1-PRRs
Genes (13): TLR1, TLR5, TLR9, NOD2, IFIH1, TLR7, TLR6, NOD1, TLR3, NLRP3, TLR2, TLR8, TLR4
